Source: Rummagene, which extracts columns of genes from supplementary tables. Genes are given as human symbols even where the study used another organism, and not in the table's order.

Genes (57): ACKR2, ACTA2, ADGRE1, ALPL, B3GNT5, CAP1, CCPG1, CD44, CEACAM1, COL18A1, COLGALT1, CXCL16, DACH1, EMB, FBXW2, FOLR3, HCK, HERC5, HK3, HPR, IFI44L, IFIT3, ISG15, ITGAM, LAPTM5, LILRB2, LILRB3, LRPAP1, MCEMP1, NBEAL2, NLRC4, OAS2, OAS3, PECR, PGD, PLP2, POMT1, PSMD6, RETN, RHBDD2, RPL11, RSAD2, S100A12, S100A8, SHISAL2A, SOCS3, SORT1, SYNE1, TCF7L2, TDRD9, TRPM2, VEGFC, XRN2, ZDHHC19, ZNF467, ZNF518B, ZNF736
Column: mmc2.docx-2-GeneSymbol

Genes (11): ALPL, B3GNT5, COLGALT1, HK3, HPR, PECR, PGD, PSMD6, SOCS3, TCF7L2, VEGFC
Column: mmc2.docx-4-gene

Genes (16): ACTA2, CAP1, COLGALT1, EMB, HK3, ITGAM, LAPTM5, LILRB3, NBEAL2, NLRC4, PLP2, S100A8, SYNE1, TCF7L2, XRN2, ZNF467
Column: mmc2.docx-5-GeneSymbol

Paper: PMC11550051
